Paper: PMC6585056
Gene lists read by software from the paper's tables and supplementary files (Rummagene). Names were converted to human gene symbols, whatever the organism studied; row order is not kept.

Column: 13148_2019_690_MOESM2_ESM.docx-4-Antibody
Caption: GmbH as a fluorophore with the following conditions: initial denaturation at 95 °C for **2**  Supplementary tables. This file contains supplementary Tables S1–S4. (DOCX 31 kb)
Genes (8): ARID1A HSPA8 JUND SMARCA2 SMARCA4 SMARCB1 SMARCC1 SMARCC2
